Source: Rummagene, which extracts columns of genes from supplementary tables. Genes are given as human symbols even where the study used another organism, and not in the table's order.

Genes (10): GAPDH, COL5A1, COL6A3, COL11A1, COL1A1, FBN1, COL5A2, COL1A2, COL3A1, COL6A2
Column: BMRI2022-6487989.nxml--Gene_symbol
Caption: 6. The top 20 genes ranked by different methods of Cytohubba were presented in **Table 5**  The top 20 genes ranked by different methods of CytohubbaFBLN7LRRC32NNATCEACAM1IFI16OAS2CYP39A1CHI3L1PLIN4CLDN8MS4A7SCGB1D2SEMA6BMSR1PFKFB3MYO1BTHSD7APYCR1DACT1AEBP1

Genes (20): COL5A2, COL16A1, THBS2, COL5A1, COL12A1, COL6A1, SERPINH1, COL11A1, COL14A1, COL6A3, COL1A1, FBN1, BGN, LUM, POSTN, COL3A1, COL1A2, FN1, COL6A2, PCOLCE
Column: BMRI2022-6487989.nxml--MCC

Genes (20): MFAP2, LAMB1, LUM, COL12A1, LOXL2, THSD7A, NID1, ADAMTSL3, COL8A1, COL14A1, P4HA3, PRRX1, ADAMTS16, COL11A1, SPON1, LAMA2, PCOLCE, COL16A1, AEBP1, NID2
Column: BMRI2022-6487989.nxml--DMNC

Genes (20): LUM, COL11A1, COL6A3, COL6A2, LOX, POSTN, ELN, BGN, COL6A1, COL5A2, FBN1, COL1A2, THBS2, FN1, VCAN, COL5A1, COL3A1, ADAMTS2, COL1A1, ACAN
Column: BMRI2022-6487989.nxml--MNC

Genes (20): VCAN, THBS2, COL6A2, ADAMTS4, COL11A1, COL5A1, ELN, FN1, ADAMTS2, LUM, BGN, COL1A2, COL5A2, POSTN, ACAN, COL3A1, COL6A3, COL6A1, FBN1, COL1A1
Column: BMRI2022-6487989.nxml--Degree

Genes (20): PDGFRB, LOXL2, ITGA10, FAP, OGN, TGFB3, COL1A1, ADAMTS2, GREM1, LAMA2, ACAN, TGFB1, P4HA3, NID1, TIMP1, LUM, SOX9, COMP, MMP7, VCAN
Column: BMRI2022-6487989.nxml--EPC

Genes (20): RUNX2, COL6A3, EPHB2, OCLN, SERPINH1, POSTN, DLG4, SCNN1G, SOX9, RYR2, VCAN, FN1, THY1, NOX4, PDGFRB, IGF2, KCNMA1, TGFB3, PPARGC1A, ADAMTS4
Column: BMRI2022-6487989.nxml--Bottleneck

Genes (20): CHSY3, PDGFRB, FBLN7, KRT18, IGF2, SFRP4, GREM1, PLAUR, FN1, DNER, PRRX1, NRP1, ANGPTL2, OCLN, EPHB2, MDK, FAP, EPCAM, FKBP10, ANTXR1
Column: BMRI2022-6487989.nxml--Eccentricity

Genes (20): COL3A1, BGN, TGFB3, ACAN, COL5A1, COL1A2, SOX9, POSTN, LOX, LUM, THBS2, COL11A1, COL6A1, COL5A2, COL6A2, FBN1, FN1, COL6A3, ELN, COL1A1
Column: BMRI2022-6487989.nxml--Closeness

Genes (20): COL1A2, SOX9, COL3A1, TGFB3, BGN, COL6A3, TGFB1, COL5A1, ELN, POSTN, FN1, LUM, LOX, FBN1, COL1A1, COL6A2, TIMP1, COL5A2, COL6A1, THY1
Column: BMRI2022-6487989.nxml--Radiality

Genes (20): COL6A1, FKBP10, COL3A1, COL5A1, RUNX2, THY1, RYR2, PPARGC1A, COL1A2, KCNMA1, SOX9, FA2H, DLG4, TGFB3, FN1, ADIPOQ, BGN, EPHB2, COL1A1, ADAMTS4
Column: BMRI2022-6487989.nxml--Betweenness

Genes (20): TGFB3, RYR2, BGN, COL6A1, PPARGC1A, THY1, ADAMTS4, COL1A2, FN1, COL5A1, RUNX2, TGFB1, ADIPOQ, FA2H, COL3A1, ADAMTS2, FKBP10, DLG4, SOX9, COL1A1
Column: BMRI2022-6487989.nxml--Stress

Genes (20): MSR1, SEMA6B, MS4A7, PYCR1, LRRC32, CYP39A1, PLIN4, DACT1, AEBP1, IFI16, OAS2, PFKFB3, NNAT, SCGB1D2, CLDN8, FBLN7, THSD7A, CEACAM1, MYO1B, CHI3L1
Column: BMRI2022-6487989.nxml--Clustering_coefficient

Paper: PMC9300312
